Paper: PMC12366751
Source: Rummagene, which extracts columns of genes from supplementary tables. Genes are given as human symbols even where the study used another organism, and not in the table's order.

Column: NIHMS2102323-supplement-Supp_1.docx-2-Unnamed_1
Genes (15): BMAL1, CRY1, CRY2, MTNR1A, MTNR1B, NEUROD1, NPAS2, NPAS4, PER1, PER2, PER3, RORA, RORB, RORC, TIMELESS
